Paper: PMC6052470
Source: Rummagene, which extracts columns of genes from supplementary tables. Genes are given as human symbols even where the study used another organism, and not in the table's order.

Column: ACEL-17-na-s001.doc-0-Actin_Binding_1
Caption: high‐risk cells decreased expression of 74 proteins and increased expression of 61 proteins (Table **S1**)  Click here for additional data file
Genes (59): ACTN3 AHNAK2 ANKLE2 ARSA BCAT1 CKB CLU COL4A1 COL4A2 CRYAB DPP7 EFEMP1 EFEMP2 EPPK1 ERO1A FBN1 FBN2 FKBP1A FLNA GAA GLB1 GSN HBA1 HSPB1 HTRA1 IGFBP7 ITGAV LAMA5 LTBP1 LTBP2 MAK MFAP4 MFGE8 MYL9 NAP1L4 NDRG1 NOVA1 OGDH PCLO PCYOX1 PDIA4 PDLIM7 PDXK PGLS PRDX5 PRSS33 PRXL2A PSMD12 SH3BGRL SPEF2 TAGLN THBS1 TP53BP1 TPM2 TUBB3 TUBB4A USP5 VCAN VCL
